Gene lists read by software from the paper's tables and supplementary files (Rummagene). Names were converted to human gene symbols, whatever the organism studied; row order is not kept.

Genes (8): H2BC14, H2BC26, H2BC9, H2BC3, H2BC15, H2BC17, H2BC1, H2BC5
Column: v1.xml-Table_1-Unnamed_0

Paper: PMC7783788
